Paper: PMC6131068
Source: Rummagene, which extracts columns of genes from supplementary tables. Genes are given as human symbols even where the study used another organism, and not in the table's order.

Column: v1.xml-Table_1-Protein_Symbol
Genes (8): PRDX6, CAT, CA2, HBA1, PRDX2, HBD, PRDX1, HBB

Column: v1.xml-Table_2-Protein_Symbol
Genes (10): CP, GPX3, SELL, SERPING1, HPX, APOC1, FN1, RBP4, APOC2, VTN

Column: v1.xml-Table_3-Unnamed_1
Genes (11): APOB, VIM, CLU, ITIH1, MMP9, FLNA, APCS, S100A8, ITIH2, ANXA5, ENO1
